Paper: PMC2193280
Source: Rummagene, which extracts columns of genes from supplementary tables. Genes are given as human symbols even where the study used another organism, and not in the table's order.

Column: 000758.nxml--Unnamed_1
Caption: and FBs as well as HUVECs express a variety of adhesion molecules, summarized in **Table**  FACS® Analysis of Adhesion Molecules on Human Intestinal MCs, Human Intestinal FBs, and HUVECsAbCD62ECD62LCD62PCD162CD15sCD43CD29CD49aCD49bCD49cCD49dCD49eCD49fCD18CD11aCD11bCD11cCD61CD51–CD107aCD54CD102CD50CD106CD31CD33CD63
Genes (20): ITGA5, CD63, VCAM1, CD33, SELP, ICAM1, LAMP1, ITGA1, ITGB2, ITGA6, ITGB1, PECAM1, ITGAV, ICAM2, ICAM3, SELE, SELL, ITGB3, SPN, SELPLG
